Paper: PMC11928865 (part 3 of 3)
Source: Rummagene, which extracts columns of genes from supplementary tables. Genes are given as human symbols even where the study used another organism, and not in the table's order.

Column: mmc9.xlsx-EBNA3a_direct_targets-Unnamed_4
Genes (425): AAK1 ACAD9 ACAT1 ACOX3 ACSL1 AFF3 AFF4 AIRIM AK3 ALAS1 ALDH3A2 ALG8 ANKMY2 ANXA2R APIP ARF4 ARF6 ARHGAP24 ARHGAP25 ARHGAP31 ARHGEF12 ARID1B ARID4B ARK2N ASCC1 ASXL1 ATAD3A ATF7IP ATG16L2 ATP6V1D ATXN1 ATXN7L1 ATXN7L2 AZI2 BANK1 BCL2L1 BCL2L11 BCL7A BID BNIP3 BSG C1orf216 CABLES1 CAMK1D CASD1 CASP8 CCDC51 CCNC CCNI CCT3 CCT6A CD38 CD47 CD79A CDC25A CDCA3 CDCA5 CDCA8 CDK6 CDKN1B CDKN2A CDKN2C CDKN2D CENPK CENPU CGN CHAC1 CHD7 CHMP2B CHMP5 CHST15 CIB1 CKS2 CLK4 CLTA CMPK2 CMTM7 CNOT6L COA7 COPG1 CORO1C CPAP CPNE3 CREB3L2 CREM CRTC1 CTNNAL1 CTSC CUX1 CXCR4 DAD1 DBNL DCAF12 DCBLD1 DCLRE1A DCP1A DDX21 DDX6 DDX60 DEF8 DENND4C DENND6A DFFA DGKD DHDDS DMXL2 DRAM1 DST DTYMK DUSP4 DYNLL2 DYRK2 E2F3 EARS2 EGR2 EHD4 EIF2S1 ELOVL5 ENO1 ENOSF1 ERC1 ERLIN1 EXOC8 EZR FAM53B FBRSL1 FBXL17 FEN1 FKBP5 FNDC3B FNIP2 FOSB FOXK1 FOXO3 FRAT2 GART GBE1 GFI1 GID4 GINS1 GJA3 GNB5 GPATCH11 GPHN GPR18 GRAMD1C GRK5 GRPEL2 GSPT1 GTF2A1 GUCD1 HDLBP HGH1 HHEX HILPDA HMGA1 HS2ST1 HSPD1 HSPH1 IARS2 IER2 IFIT1 IFIT3 IGF2R IKBIP IL15RA IL6R ING2 ING3 IQGAP2 IRF2 IRF2BPL IRF4 ITFG2 ITPKB JAM2 JMJD1C JMJD6 JMY JUNB KANK2 KCNA3 KCTD1 KCTD5 KDM7A KIF21A KLF12 KLF3 KLHDC2 KMO KRAS LAMP3 LAMTOR5 LGMN LIMD2 LIMS1 LMBRD1 LMNA LMO4 LRR1 LRRC57 LRRC8A LRRCC1 LY75 LY9 LYN MAF1 MAP3K8 MDH2 MDM4 MED13L MGAT1 MGAT5 MIMS1 MINPP1 MIPEP MREG MRPL16 MRPL17 MRPL36 MRPL50 MRPS23 MRPS31 MSL2 MTX3 MX1 MXI1 MYCBP NAGA NCAPG NCEH1 NCKAP1 NFKBIA NFKBID NME1 NME6 NOL4L NTPCR NUDCD1 NUF2 NUP50 NXF1 OSBPL9 OSER1 PA2G4 PAICS PALB2 PAQR8 PARP1 PARP12 PARPBP PCGF3 PCNA PDIA4 PDIA6 PDP2 PECR PFKFB4 PFKM PGD PGM2 PHF19 PHF7 PIGN PIK3CA PIM3 PITPNB PLEKHA1 PLEKHA2 PLEKHG1 PLK4 PLSCR1 POLH POLQ POP1 PPAT PPCDC PPP3CA PRDM1 PRPF39 PRPSAP2 PSPH PTGES3 PTK2 PTTG1IP PWWP2B PYCR1 R3HDM1 RAB10 RAB35 RAD54B RASA2 RBM47 RBSN RCBTB2 RCOR3 REL RILPL2 RLF RNASEH1 RNASEH2B RNF125 RNF144B RNF34 RNF44 RNFT1 RPA1 RPL13A RPL8 RRAGC RRM1 RTN3 RUNX1 S100A10 SCAND1 SERTAD2 SESN1 SFT2D1 SHQ1 SLC16A6 SLC18B1 SLC1A4 SLC25A46 SLC30A6 SLC35A5 SLC39A13 SLFN12L SLFN5 SMAD3 SMAP2 SOD2 SPRED2 SRP68 SRPK1 SS18 ST3GAL2 ST7 STAM2 STK17B STXBP5 STYXL1 SYTL3 TBC1D10C TCEA1 TCEA2 TCEANC2 TCF7 TCTA TGFBR2 TGIF1 THUMPD1 TIPARP TLE6 TLR1 TMEM134 TMEM138 TMEM156 TMEM238 TMEM60 TMEM65 TMEM97 TMT1A TNFRSF17 TNIK TOR4A TOX TP53BP2 TP53I13 TPI1 TRAM2 TRIM14 TRIP13 TROAP TTC23 TTC38 TTC9C TTLL12 TUBG1 TYW5 UBA5 UBAC2 UBFD1 UBTD2 UHRF2 USP18 USP24 USP53 VAMP3 VANGL1 VDAC3 VEGFA VIM VPS8 VWCE WDFY4 WHAMM WTAP XPO5 XRCC2 XRCC5 XYLB ZBED5 ZBTB14 ZC3HAV1 ZFAND2A ZFAT ZFPL1 ZHX2 ZMAT3 ZNF165 ZNF189 ZNF211 ZNF248 ZNF322 ZNF34 ZNF394 ZNF551 ZNF570 ZNF670 ZNF75A ZNF791 ZNF800 ZNF805 ZNF844 ZNRF1

Column: mmc9.xlsx-EBNA3c_direct_targets-Unnamed_4
Genes (784): AACS AASS ABCB4 ABHD15 ACAD9 ACADM ACLY ACO1 ACOT7 ACP2 ACSL1 ACSL4 ACTL10 ADAM19 ADAM28 ADPRH AFF3 AIFM2 AIM2 AK3 AKR1A1 ALDH1B1 ALDH3A2 ALG13 ALG8 AMFR ANKMY2 ANKRD13D ANXA2 ANXA2R ANXA5 AP4B1 APIP APLP2 APOL6 AQP3 ARFGAP3 ARHGAP18 ARHGAP22 ARHGAP24 ARHGAP25 ARHGAP31 ARHGEF12 ARHGEF39 ARID1B ARK2N ARL1 ARL4C ARL6IP5 ARMC6 ARRDC2 ASCC1 ASXL1 ATAD3A ATAD5 ATF1 ATIC ATP1B1 ATP2C1 ATP6V1D ATXN1 ATXN7L1 ATXN7L3B AURKA BANK1 BBS10 BBX BCAT1 BCKDK BCL2L1 BCL2L11 BCLAF1 BIRC5 BNIP2 BRCA1 BRCA2 BSG BST2 BTBD19 BTBD6 BTG1 BUB1 C1orf216 C1orf50 C21orf91 C9orf40 C9orf78 CABLES1 CACNA1E CALM2 CAMK1D CAMKK2 CAMSAP2 CAP1 CASP3 CASP8 CBFA2T2 CCDC59 CCNB1 CCNB2 CCNC CCNI CCNL1 CCNT2 CCT3 CD320 CD37 CD38 CD55 CD69 CD70 CD74 CD79A CD79B CD83 CDC20 CDC25B CDC6 CDCA7 CDCA7L CDKN1B CDKN2C CENPF CENPH CENPM CENPU CEP120 CEP55 CGN CGRRF1 CHAC1 CHL1 CHRNA6 CHST15 CHST7 CHSY1 CIB1 CIITA CISD2 CKAP2L CLEC2B CLIC2 CLN6 CLSPN CNOT6L CNOT8 COA6 COA7 COPS7A COPZ1 COQ10B COX5A CPAP CPSF3 CR1 CREBRF CREM CRTC1 CSAD CSGALNACT2 CSNK1G3 CSTF1 CSTF3 CTC1 CTNNAL1 CTSC CUX1 CXCR4 CYB561D1 CYSTM1 DACT3 DARS2 DCAF12 DCAF7 DCAKD DCP1A DCXR DDX21 DDX41 DDX60 DEF8 DENND6A DENND6B DGKH DHDDS DIABLO DIS3L2 DISP1 DLAT DMXL2 DNAJB2 DNAJC1 DNAJC10 DNAJC2 DNASE2 DOCK11 DOCK4 DPF3 DPP4 DRAM1 DST DTX3L DTX4 DUSP4 DYNC2LI1 DYRK1A DYRK2 E2F8 EARS2 EBI3 ECT2 EGR2 EHD4 EIF2AK2 EIF2S1 EIF5 EIF5B ELF3 ENTPD4 ENTPD7 EPB41 EPC1 EPSTI1 ERC1 ERMP1 ERN1 ESCO2 ETFA ETV4 EXO1 EXOC5 EXOC6 EXOC8 FAM117B FANCF FASN FASTKD1 FBN1 FBXO33 FBXO5 FCRL2 FDXR FERMT3 FGD3 FH FLOT2 FLVCR2 FOXN3 FOXO1 FOXO3 FOXRED2 FSBP FURIN G3BP1 GATB GATM GBP1 GFI1 GIMAP2 GINS4 GJA3 GLRX GLRX2 GLUL GMNN GNB5 GORAB GOT1 GPD2 GPHN GPN3 GPR15 GPR18 GPR180 GPR183 GPR55 GPT2 GRPEL2 GSPT1 GSS GTF2A1 GTF2H3 GTSE1 HBEGF HDAC9 HEBP2 HEG1 HEMK2 HHEX HIBCH HILPDA HIP1R HMGA1 HMGB1 HMGCR HMGN5 HMMR HNRNPA0 HOMER3 HPRT1 HSD17B4 HSPA8 HSPD1 HSPH1 IARS2 ICAM1 IDE IDH2 IER2 IFIH1 IFIT1 IFIT3 IFITM1 IGF2R IKZF2 IL10RA IL18R1 IL1RAP IL21R IL4I1 IL4R IMMT INCENP ING2 ING3 INSR IQGAP2 IQSEC1 IRF2 IRF4 ISG15 ISOC1 ITFG2 ITGB3BP ITPR1 ITPR2 ITSN2 JADE1 JMJD1C JOSD1 JUN JUNB KAT7 KCNA3 KCNN3 KCTD5 KDM2A KDM4B KDM7A KEAP1 KIAA1328 KIF1B KIF1C KIF21A KIF24 KIF2C KIF3A KIFAP3 KLF12 KLF2 KLF3 KLHDC2 KLHL14 KLHL23 KLHL5 KMO KRAS KRR1 LAMP3 LAP3 LAX1 LCOR LCP1 LGMN LIMA1 LIMS1 LLGL2 LMNB1 LMO2 LMO4 LRP8 LRR1 LRRC42 LRRC58 LRRCC1 LTA4H LY9 LYL1 LYN MACC1 MAF1 MAGT1 MAP3K1 MAP3K3 MAP3K8 MCUR1 MDGA1 MDM2 MDM4 ME2 MED13L MED8 METTL13 MEX3C MFN1 MFSD2A MGAT1 MGAT5 MICU1 MIPEP MKKS MLEC MMACHC MORC3 MR1 MRPL17 MRPL34 MRPL54 MRPS11 MRPS14 MRPS23 MRPS31 MS4A1 MSH2 MTHFD1 MTHFD1L MTX3 MX1 MX2 MXD1 MXI1 MYBL1 MZB1 N4BP2L1 NAAA NATD1 NBN NBR1 NCALD NCAPH NCDN NCOA7 NEK6 NETO2 NFE2L3 NFKBIA NFKBID NFKBIZ NGDN NIPSNAP1 NKTR NME1 NMI NMNAT1 NOL4L NR1H2 NR2C1 NRIP1 NT5E NUF2 NUGGC NXF1 OAS1 OAS2 OFD1 OPA3 PA2G4 PAICS PAPSS1 PAQR8 PARP1 PARP12 PARP9 PATZ1 PCGF3 PCNA PCYOX1 PDCD1LG2 PDCD7 PDCL PDE4A PDE4B PDXK PELI1 PFKFB4 PFKM PGAP3 PGGT1B PGK1 PGM2 PI4K2A PI4K2B PIF1 PIK3CA PITPNB PKIA PLEKHA2 PLEKHG1 PLK4 PLSCR1 PNISR PNPLA2 PNPLA8 POLH POU2AF1 PPA1 PPAT PPCDC PPM1G PPP1R15A PPP3CA PRDM1 PRDM8 PRDX1 PREB PRPF19 PSAT1 PSMB2 PTAR1 PTK2 PTPRC PTPRO PTRH2 PWWP2B PXK PXN PYCR1 QSER1 RAB18 RAD51 RAD54B RALGAPA1 RAP2A RASA2 RASSF1 RBM15 RBM47 RBM7 RCC1 RCN1 RCOR3 RCSD1 RDX RELT RFC4 RGS2 RHOH RHOT2 RILPL2 RLF RMI1 RMND1 RNASEH1 RNF125 RNF207 RNF34 RNFT1 RPL13A RPL30 RPL39L RRP1 RSBN1 RTN3 RXRA S100A10 S1PR1 SACK1D SAMSN1 SAPCD2 SAV1 SCAND1 SCARB1 SCCPDH SCD SCOC SDF2L1 SEC23B SEC24A SEC31A SECISBP2 SECISBP2L SEH1L SEMA4A SERBP1 SERTAD2 SESN1 SESN3 SF1 SFPQ SGSM2 SH3BP2 SHMT2 SHQ1 SHROOM1 SIDT2 SIGMAR1 SIRT1 SKI SLC16A6 SLC18B1 SLC1A4 SLC25A19 SLC25A23 SLC25A28 SLC25A42 SLC26A6 SLC2A1 SLC30A6 SLC35A4 SLC35A5 SLC35C1 SLC37A2 SLC39A13 SLC39A8 SLC5A3 SLC8B1 SLCO4A1 SLFN5 SMAD3 SMIM15 SNAPC3 SNRNP70 SNX24 SOCS5 SP140L SP2 SPC24 SPCS2 SPECC1 SPN SPRY1 SRBD1 SRGN SRP54 SRRM1 SRSF10 SRSF5 SRSF7 SS18 SSH2 SSR1 ST3GAL1 ST3GAL4 ST3GAL5 ST7 STAM2 STAT1 STIL STIM2 STIP1 STK3 STK38L STX11 SUCO SUOX SYPL1 SYTL3 TAF11 TAF7 TAGAP TBC1D9 TBL2 TCF7 TCTA TECPR1 TESPA1 TFB1M TGIF1 THUMPD1 TIGD1 TIPARP TIPRL TLE6 TLR1 TM9SF3 TMCO1 TMEM126B TMEM138 TMEM156 TMEM184B TMEM97 TMT1A TMUB2 TMX1 TNFRSF10A TNFRSF17 TNFSF10 TNFSF4 TNIK TNPO3 TOE1 TOM1L2 TOR4A TP53BP2 TPRA1 TRABD2A TRAF5 TRAM2 TRIB1 TRIB2 TRIB3 TRIM21 TRIM23 TRIM25 TRIM38 TRIM5 TRIP13 TRMT10A TRNT1 TROAP TRPV2 TSLIG3C TTC21A TTC28 TTC9C TTI2 TUBA1A TWSG1 TXLNA TXNDC9 TXNRD1 TYMS TYW5 UBAC2 UBE2C UBFD1 UBTD2 UGDH UGP2 UHRF2 UNG UPP1 UQCC1 USP18 USP24 USP53 USP7 VAMP4 VANGL1 VEZT VIM VMP1 VPS41 VPS72 VWCE WDFY4 WDR41 WHAMM WNT10A WTAP XPO5 XRCC5 YWHAZ ZBTB14 ZBTB18 ZBTB37 ZBTB5 ZC3H6 ZC3HAV1 ZDHHC2 ZFAND2B ZNF101 ZNF132 ZNF136 ZNF165 ZNF260 ZNF263 ZNF333 ZNF335 ZNF34 ZNF350 ZNF408 ZNF432 ZNF451 ZNF461 ZNF594 ZNF669 ZNF670 ZNF721 ZNF783 ZNF821 ZNF862 ZSWIM3 ZXDC

Column: mmc9.xlsx-EBNA3abc_direct_targets-Unnamed_4
Genes (173): ABCA1 ABCB4 ABHD13 ABHD15 AFF3 ALG13 AMD1 AMFR ANKMY2 ANXA2R AP4B1 ARHGAP24 ARHGAP25 ARHGAP4 ARID4B ATG16L2 BANK1 BCL2L11 BLCAP BTG1 CALM1 CASP8 CCNT2 CD37 CD79A CD79B CDCA7L CDKN1B CEP85L CHMP7 CHST15 CIB1 CIITA CLCN4 CLMN CMTM7 CNOT6L CNR2 CSAD CTNNB1 CXCR4 CYTH4 DDX21 DDX6 DEF8 DGKD DGKQ DNAJB2 DOK7 EIF5 FADS3 FAM53B FCRL1 FCRL3 FGR FOSB FOXK1 FOXN3 FOXO3 FOXP1 FURIN GAPT GNB5 GPR18 GRAMD1C HDAC9 HEATR6 HEXIM1 HHEX IER5 ING2 INO80B IRF8 ITPKB JMJD1C JUND KDM4B KDM7A KIAA1328 KLF12 KLF3 KLHL14 LPP LY9 LYN MAP3K1 MAP3K8 MED13L MGAT5 MS4A1 MTMR6 MXI1 NEIL1 NFKBIA NFKBIZ NR1H2 NR3C2 OFD1 PARP12 PGGT1B PLCB2 PLEKHA2 PLEKHG1 PNRC1 PPP1R15B PPP3CA PRDM4 PRKCB PTK2 RAB37 RASA2 RASGEF1B RBM15 RBM7 RCOR3 RHOH RNF144B RNFT1 RPL13 RUNX1 S100A10 SATB1 SAV1 SCAI SCAND1 SECISBP2L SENP7 SERTAD2 SESN1 SIGLEC14 SLA SLC18B1 SLC5A6 SOCS5 SRSF10 SRSF6 SSH2 ST3GAL5 STIM2 STRADB SYPL1 TAGAP TBC1D10C TCF7 TCP11L2 TECPR1 TGFBR2 TGIF1 TLR1 TMT1A TRAF5 TRAK2 TRIM23 TRIM38 TTC21A TUBA1A UBAC2 UBE2G2 UBTF UHRF2 USP24 USP7 VCPKMT VHL VPS13D YPEL5 ZBTB14 ZBTB18 ZC3HAV1 ZFAND2B ZNF101 ZNF326 ZNF721

Column: mmc9.xlsx-vTR-targets_interaction_replic-Unnamed_1
Genes (668): AAK1 ABCC4 ABHD15 ACAD9 ACADM ACLY ACSL4 ADAM28 ADD2 ADPGK AFF3 AHSA1 AIM2 AK3 ALDH5A1 ALG8 AMFR ANKIB1 ANKRD13D APIP APLP2 ARB2A ARHGAP18 ARHGAP24 ARHGAP25 ARHGAP31 ARHGAP4 ARHGEF18 ARHGEF39 ARID1B ARK2N ARL1 ARL6IP5 ASCC1 ATAD5 ATG16L2 ATG4C ATP1B1 ATP1B3 ATP6V1A ATP6V1D ATPAF1 ATXN1L ATXN7L1 ATXN7L2 AUP1 BAG2 BANK1 BATF BBS10 BCAT1 BCL3 BIN2 BIRC5 BRCA1 BRCA2 BRD8 BSDC1 BUB1 BUB1B C21orf91 C9orf40 CABLES1 CAD CAMK1D CAPRIN2 CASP3 CASP8 CCDC15 CCDC47 CCDC51 CCNA2 CCNB1 CCNB2 CCND2 CCNT2 CCT6A CD37 CD38 CD55 CD58 CD69 CD70 CD74 CD79B CD83 CDC25A CDC25B CDC25C CDC27 CDCA2 CDCA3 CDCA5 CDCA7 CDK1 CDK2 CDK2AP1 CDK5 CDK6 CDKN2A CDKN2C CDKN2D CDKN3 CDT1 CENPA CENPF CENPH CENPM CENPU CEP55 CEP85L CFAP57 CHAC1 CHAC2 CHAF1A CHCHD3 CHI3L2 CHRNA5 CHRNA6 CHST15 CHSY1 CIITA CKAP2L CKS2 CLCN4 CLCN7 CLDN12 CLMN CLN6 CLSPN CNPPD1 COA6 COA7 COMMD8 COPG1 COQ10B CORO1C CPAP CPED1 CPOX CPSF2 CPSF3 CREBRF CREM CRY2 CSAD CSNK1G2 CSTF1 CTH CUX1 CXCR4 CYB561D1 CYSTM1 DACT3 DARS2 DBNL DCAF12 DCAF6 DCAKD DCBLD1 DCLRE1A DDIT3 DDX6 DEF8 DENND6A DFFA DGKH DHCR24 DHDDS DIABLO DIAPH3 DISP1 DNAJC1 DOK7 DONSON DPM2 DSCC1 DTX3L DTX4 DUSP4 DYRK3 E2F8 EARS2 EBI3 ECT2 EGR2 EHD4 EIF2AK2 EIF4A2 EIF5B EMC2 EML2 ENO1 ENOSF1 ENTPD1 ENTPD7 ERI2 ERLIN1 ESCO2 ETNK1 ETV4 EXO1 EXOC4 EXOC5 EXOC8 EXOSC3 FAM117B FAM53B FANCF FANCI FASTKD1 FASTKD3 FBXL17 FBXO33 FBXO5 FCRL1 FEN1 FERRY3 FGD3 FGR FH FHL3 FKBP5 FOXM1 FOXN3 FOXO3 FOXP1 FRAT2 FSBP G3BP1 GATB GIMAP8 GIPR GJA3 GJC1 GLIPR1 GLRX2 GMNN GNA12 GNGT2 GNPNAT1 GOLIM4 GOT1 GPATCH11 GPD2 GPHN GPN3 GPR180 GPSM2 GPT2 GSAP GSPT1 GSTO1 GTF2A1 GTPBP10 GTSE1 GUCD1 GYS1 HCK HDLBP HEBP2 HIBCH HILPDA HLTF HMBOX1 HMGA1 HMGN5 HMMR HNRNPF HOMEZ HOXB4 HPSE HS2ST1 HSD17B12 HSPA8 HSPD1 HSPH1 HUS1 HUWE1 ICMT IDH2 IER5 IFIH1 IFT81 IKBIP IL15RA IL18R1 IL21R IL4I1 INCENP ING3 IQSEC1 IRF2 IRF4 IRF8 ISCU ISOC1 ITPKB ITPR2 JUNB KBTBD2 KBTBD6 KCNN3 KCNQ5 KDM7A KDSR KIF18B KIF20A KIF21A KIF24 KIF2C KIF3A KIF4A KLF12 KLF3 KLF6 KLHDC2 KLHL14 KLHL24 KNSTRN LAMP3 LARP4 LAX1 LCOR LCP2 LEO1 LIMA1 LLGL2 LMAN1 LMNA LPXN LRPPRC LRRC42 LRRC58 LRRCC1 LY75 LY9 LYL1 LYN MACC1 MAP3K1 MAP3K3 MAP3K8 MAP7D3 MCM3 MCUR1 MDM2 MDM4 ME2 MED20 MELK METTL13 MFAP1 MFN1 MIMS1 MINPP1 MIPEP MKI67 MLEC MMACHC MPZL1 MRPL15 MRPL17 MRPL18 MRPL19 MRPL3 MRPL34 MRPL54 MRPS11 MRPS31 MS4A1 MTG2 MTHFD1 MTHFD1L MTHFR MTX2 MTX3 MXI1 MYB MYBL2 MYL6B MYO1E NARS2 NBN NBR1 NCAPD2 NCAPH NCDN NCKAP1 NCOA7 NDC80 NEK2 NFE2L3 NFKBIA NFKBID NFKBIZ NGDN NME1 NME6 NMNAT1 NOL4L NR1H2 NTPCR NUDCD1 NUDT21 NUDT5 NUF2 NUP62 OAS2 OGFOD1 OLA1 OPA3 OSBPL9 P4HA1 PALB2 PAN3 PAQR8 PARP12 PARP15 PARP9 PARPBP PATZ1 PAX5 PBXIP1 PCF11 PCGF3 PCNA PDCD1LG2 PDCD5 PDCD7 PDE4A PDE4B PDHA1 PDIA6 PDZD11 PELI1 PELO PFKM PHF19 PHF6 PI4K2B PIF1 PIGL PIGV PIK3CA PIK3R3 PITPNB PKM PLCB2 PLEKHF1 PLEKHG1 PLEKHN1 PLK4 PLRG1 PLSCR1 PMVK PNKP PNRC1 POC1A POLA1 POLH POLQ POLR1B POLR2D PPA1 PPM1G PPP1R15A PPP1R3D PRDM8 PRDX1 PREPL PRPF19 PRPSAP2 PSAT1 PSMA5 PSMG1 PSPH PTGES3 PTPN9 PTRH2 PUS3 PYCR1 QSER1 R3HDM1 RAB18 RAB33A RACGAP1 RAD50 RAD51 RAD51AP1 RAD54B RAP1GAP2 RAP2A RASGEF1B RASGRP2 RCC1 RCOR3 RDX RFC4 RGS3 RHOBTB3 RHOH RMI1 RNASEH1 RNASEH2B RNASET2 RNF144B RNF34 RNF44 RNPEPL1 RPA1 RPL30 RPL39L RPS23 RRAGC RRM2 S100A10 S1PR2 SACK1D SAT1 SCAND1 SCCPDH SCD SEC23B SEC23IP SECISBP2 SECISBP2L SEH1L SEMA4B SERTAD2 SETD3 SFT2D1 SH2D2A SH2D3A SHCBP1 SIDT2 SKI SLC18B1 SLC1A4 SLC25A19 SLC25A23 SLC25A40 SLC25A42 SLC25A46 SLC26A6 SLC29A1 SLC30A6 SLC35A5 SLC35E1 SLC39A10 SLC39A8 SLC43A2 SLC45A3 SLC5A3 SLC7A11 SLCO4A1 SLFN5 SMC4 SMIM15 SP2 SPATS2 SPN SPPL2B SPRED2 SRBD1 SRP54 SSH2 SSU72 STAT1 STAU2 STIL STIM2 STIP1 STX6 STYXL1 SUCLG1 SUCO SUOX SUV39H2 SYTL3 TACC3 TAGAP TAGLN2 TBC1D9 TCEA1 TCEANC2 TCP11L2 TCTN3 TFB1M TGFBR2 TGIF1 THUMPD1 TIMM23B TIPRL TK1 TLE6 TLK2 TLR1 TM9SF3 TMCO1 TMEM126B TMEM184C TMEM238 TMEM60 TMEM65 TMEM69 TMT1A TNFRSF13B TNFRSF13C TNIP1 TPI1 TPX2 TRABD2A TRIM14 TRIM38 TRIP10 TRIP13 TRMT10A TRNT1 TROAP TSLIG3C TTC23 TTC9C TTI2 TUBG1 TXLNA TXN TYMS UBTD2 UFSP2 UGDH UHRF2 ULK1 UNG USP18 VANGL1 VDAC1 VEZT VMP1 WARS2 WDFY2 WDR62 WDR76 WHAMM XRCC2 XRCC4 YIPF5 YPEL5 ZBTB37 ZC3HAV1 ZCCHC9 ZCWPW1 ZDHHC2 ZFP36 ZNF146 ZNF189 ZNF263 ZNF335 ZNF34 ZNF394 ZNF432 ZNF487 ZNF594 ZNF75A ZNF783 ZNF800 ZSWIM3 ZW10

Column: mmc9.xlsx-ebv_targets_interactors-Unnamed_1
Genes (858): AAK1 ACAD9 ACADM ACLY ACOX3 ACSL4 ACTB ADAR ADARB1 AFF4 AHCY AHSA1 AK3 AKAP8 AKR1A1 ALDH1B1 ALDH5A1 ALG13 ANKIB1 ANKMY2 ANKRD13A ANKRD13D ANKRD44 ANXA2 ANXA2R ANXA5 APLP2 APPL2 ARF4 ARF6 ARFGAP3 ARFRP1 ARHGAP18 ARHGAP22 ARHGAP24 ARHGAP25 ARHGAP26 ARHGAP31 ARHGAP4 ARHGAP9 ARHGEF12 ARHGEF18 ARHGEF3 ARHGEF39 ARID1B ARID3A ARID4A ARID4B ARID5B ARL1 ARL3 ARL4A ARL4C ARL6IP5 ARMC6 ARRDC2 ARV1 ASXL1 ATAD3A ATF1 ATF7IP ATF7IP2 ATP2C1 ATP6V1A ATP6V1D ATPAF1 ATXN1 ATXN1L ATXN7L1 ATXN7L2 ATXN7L3B AURKA BAG2 BANK1 BCL10 BCL2L1 BCL2L11 BCL6 BCLAF1 BIK BIN2 BLCAP BNIP2 BNIP3 BRCA1 BSDC1 BSG BTBD19 BUB1 BUB1B CACNA1E CAD CALM1 CAPRIN2 CASP1 CASP8 CCNA2 CCNB1 CCNB2 CCNC CCND2 CCNDBP1 CCNE1 CCNI CCNL1 CCNT2 CCT3 CCT6A CCT7 CD28 CD47 CDC20 CDC25B CDC6 CDCA2 CDCA7 CDCA7L CDCA8 CDK1 CDK13 CDK2 CDK2AP1 CDK5 CDK5RAP1 CDK6 CDKN1B CDKN2A CDKN2AIP CDKN2C CDKN2D CDKN3 CENPA CENPF CENPH CENPK CENPM CENPU CGN CHCHD3 CHPF CHRNA5 CHRNA6 CIB1 CINP CLCN4 CLCN6 CLCN7 CLDN12 CLMN CLN6 CLSPN CLTA CLTC CLUH CNOT6L CNOT8 CNPPD1 CNR2 COPA COPG1 COX4I1 CPAP CPNE3 CPSF2 CPSF3 CREB3 CREB3L2 CREM CRTC1 CSGALNACT2 CSNK1G2 CSNK1G3 CSRNP1 CTNNA1 CTNNAL1 CTNNB1 CXCR4 DAD1 DARS2 DBNL DCAF12 DCAF6 DCBLD1 DDIT3 DDX21 DDX41 DDX6 DDX60 DENND3 DENND4C DENND6A DENND6B DIABLO DISP1 DNAJB2 DNAJC1 DNAJC10 DNAJC2 DNAJC27 DNASE2 DNMT1 DOCK7 DONSON DPP4 DTX3L DUSP1 DUSP28 DUSP7 DYNC2LI1 DYNLL2 E2F1 E2F3 E2F8 EARS2 EBNA1BP2 EGLN3 EGR1 EGR2 EIF1 EIF1AD EIF2AK2 EIF2AK3 EIF2S1 EIF4A1 EIF4A2 EIF4G1 EIF5 EIF5B ELF2 EML2 ENO1 ENOSF1 ENTPD1 ENTPD4 ENTPD7 ERC1 ERLIN1 ERN1 ESCO2 ETNK1 ETV4 EXOC8 EXOSC3 EZR FANCF FANCI FARSA FAS FASN FASTKD1 FASTKD3 FASTKD5 FBN1 FBXO22 FBXO3 FBXO30 FBXO33 FBXW4 FDXR FEN1 FKBP9 FNDC3B FNIP2 FOCAD FOSB FOXM1 FOXN3 FURIN G3BP1 GALNT18 GALNT2 GART GATM GFPT1 GIMAP2 GINS1 GINS4 GM2A GMNN GNA12 GNB4 GNB5 GNGT2 GNL2 GNPDA1 GNPNAT1 GNS GOT1 GPHN GPN3 GRN GSTO1 GTF2A1 GTF2H3 GYS1 HCK HDAC9 HDLBP HEBP2 HEMK2 HERC5 HLTF HMGA1 HMGB1 HMGN5 HNRNPA0 HNRNPF HNRNPH3 HSD17B12 HSP90B1 HSPA8 HSPD1 HSPH1 HTT HUWE1 IARS2 ICAM1 IFI16 IFRD1 IGF2R IKBIP IKZF1 IKZF2 IKZF5 IL10 IL10RA IL18R1 IL6 IL6R IMMT INCENP ING2 ING3 INO80B INPP4A INPP5F INPP5K INSR INTS10 INTS7 IQGAP2 IRF1 ISCU ISG15 ITFG2 ITGB3BP ITPR1 ITPR2 ITSN2 JUN JUNB JUND KANK2 KAT7 KATNB1 KBTBD2 KCNA3 KCNN3 KCNN4 KCNQ5 KCTD1 KCTD5 KIF1B KIF20A KLF3 KNSTRN L3MBTL2 LAMA5 LAMTOR5 LARP4 LARP4B LCK LEMD2 LFNG LGALS1 LGMN LIMA1 LIN52 LIN54 LMAN1 LMBRD1 LMNA LMNB1 LMO2 LMO4 LPXN LRPPRC LRRCC1 LTA4H LYAR LYN LYPLA1 LYST MAF1 MAP2K6 MAP7D3 MARCKSL1 MCM3 MCOLN2 MDFIC MDM2 MDM4 ME2 MED13L MED8 METTL13 MFAP1 MFN1 MGAT1 MGAT5 MINPP1 MKI67 MKS1 MNT MORC3 MPZL1 MRPL15 MRPL17 MRPL18 MRPL19 MRPL3 MRPL34 MRPL36 MRPL50 MRPL54 MRPS11 MRPS14 MRPS23 MRPS31 MSANTD4 MSH2 MTHFD1 MTHFD1L MX1 MYCBP MYL6B N4BP2L1 NAAA NABP1 NAF1 NAGA NAGPA NAPSA NARS2 NAT1 NAT10 NATD1 NBN NBR1 NCALD NCAPD2 NCAPG NCAPH NCDN NCEH1 NCK2 NCKAP1 NCOA7 NDC1 NDC80 NDUFAF1 NEIL1 NEK2 NEK6 NETO2 NFE2L1 NFE2L3 NFKBIA NFKBID NFKBIZ NGDN NHLRC3 NIM1K NIPSNAP1 NKTR NLN NME1 NME6 NMI NMNAT1 NNT NOD1 NOL12 NOL3 NOL4L NR1H2 NR2C1 NR3C2 NRARP NRDE2 NRIP1 NSUN7 NT5DC1 NT5DC2 NT5E NTPCR NUCB2 NUDCD1 NUDT21 NUDT5 NUDT9 NUF2 NUGGC NUP50 NUP62 NXF1 OAS1 OGFOD1 OLA1 ORC2 OSTC P4HA1 PAICS PALB2 PAN3 PANK1 PARG PARP1 PARP12 PARP15 PARP9 PARPBP PCNA PDIA4 PDZD11 PFKM PIGN PIK3CA PIK3IP1 PIK3R3 PIK3R5 PITPNB PKM PLCB3 PLEKHN1 PLK1 PNISR PNKP PNPLA2 PNPLA8 PNRC1 POLA1 POLE3 POLR2D POP1 POU2AF1 PPM1G PPME1 PPP2CA PPP3CA PRDX1 PREB PRKCB PRKCE PRKDC PRPF19 PRPF39 PRPSAP2 PSAT1 PSMA3 PSMA5 PSMB2 PSMD10 PTAR1 PTGES3 PTPN9 PTPRC PTPRO PTRH2 PTTG1IP PWWP2B PXN RAB18 RAB33A RAD50 RAD51 RAD51AP1 RASA2 RASSF1 RBL1 RBM3 RBM33 RBM34 RBM38 RBM39 RBM4 RBM47 RBM48 RBSN RC3H2 RCN1 REL RELT RFC3 RFC4 RMDN2 RMND1 RNASEH1 RNASEH2B RNASEK RNASET2 RND1 RNF125 RNF14 RNF141 RNF144B RNF145 RNF207 RNF34 RNF44 RNFT1 RNPEPL1 RPA1 RPL13 RPL13A RPL21 RPL30 RPL39L RPL7L1 RPL8 RPS11 RPS23 RSBN1 RSRC2 RSRP1 RTKN RTN3 RUNX1 RUVBL2 RXRA S100A10 SACK1D SAMHD1 SAMSN1 SAT1 SATB1 SCAND1 SCARB1 SCCPDH SCD SCLT1 SEC22B SEC31A SEC61A1 SEH1L SENP7 SERBP1 SESN1 SESN3 SETBP1 SETD3 SF1 SFPQ SH3KBP1 SH3RF1 SHCBP1 SHMT2 SIGMAR1 SIK3 SIRT1 SLC12A8 SLC25A17 SLC25A19 SLC25A40 SLC25A42 SLC25A44 SLC25A46 SLC2A1 SLC30A6 SLC31A1 SLC35A4 SLC35A5 SLC35C1 SLC35E1 SLC37A2 SLC39A10 SLC39A13 SLC39A8 SLC39A9 SLC45A3 SLFN12L SLFN5 SMAD3 SMAP2 SMARCAD1 SMARCE1 SMC4 SMCHD1 SNAPC3 SND1 SNIP1 SNRNP70 SNRPA1 SNX2 SNX24 SNX4 SP140L SPATS2 SPATS2L SPC24 SPCS2 SPN SPOPL SPPL2B SPRYD3 SPTBN4 SRGN SRP68 SRPK1 SRRM1 SRSF10 SRSF5 SRSF7 STARD13 STAT1 STAU2 STK17A STK17B STK38L STRIP1 STYXL1 SYPL1 TACC3 TAF11 TAF7 TAGLN2 TANC1 TBC1D10C TBC1D9 TBL2 TCEA1 TCEA2 TCEANC2 TCP11L2 TCTN1 TCTN3 TIPARP TK1 TLR7 TMEM175 TMX1 TNFRSF10A TNFRSF13B TNFRSF13C TNFRSF17 TNFSF10 TNFSF4 TNIK TNIP1 TNPO3 TOPORS TOR4A TP53BP2 TP53I13 TP53INP2 TPI1 TPRA1 TRAF5 TRAF6 TRIM25 TRIM38 TRIP13 TRNT1 TSC22D2 TSC22D3 TTC23 TTC38 TUBA1A TXLNA TXN TXNDC9 TXNRD1 U2AF1L4 UBE2C UBE2G2 UBL4A UBTF UBXN1 UCHL5 UNG UPP1 USP18 USP24 USP7 VANGL1 VCPKMT VDAC3 VIM VPREB3 VPS72 WARS2 WDR19 WNT10A WTAP XRCC2 XRCC4 XRCC5 YEATS2 YWHAG YWHAZ ZC3H6 ZC3HAV1 ZFAND2A ZFAND2B ZFAND5 ZFP36 ZFP36L2 ZFP91 ZFPL1 ZHX2 ZMAT3 ZNF101 ZNF121 ZNF132 ZNF136 ZNF146 ZNF165 ZNF189 ZNF200 ZNF211 ZNF215 ZNF248 ZNF260 ZNF263 ZNF322 ZNF326 ZNF331 ZNF333 ZNF335 ZNF34 ZNF350 ZNF394 ZNF408 ZNF431 ZNF432 ZNF451 ZNF461 ZNF487 ZNF526 ZNF551 ZNF570 ZNF571 ZNF594 ZNF639 ZNF669 ZNF670 ZNF696 ZNF721 ZNF736 ZNF75A ZNF783 ZNF791 ZNF800 ZNF805 ZNF821 ZNF844 ZNF862 ZNRF1

Column: mmc11.xlsx-MS-Unnamed_1
Genes (33): ACLY ANXA2R ARHGEF3 CASP8 CD37 CD58 CD69 CD70 CNR2 CR1 CXCR4 DIABLO GPR18 GPR183 ICAM1 IDE IKZF2 IL15RA IRF1 IRF8 ITPR1 KEAP1 LDLR MAPK12 MYB PDE4A PTPRC REL RRM2 S1PR1 SEMA4D SLAMF7 TNFRSF13B

Column: mmc11.xlsx-AD-Unnamed_1
Genes (9): AURKA CD320 CR1 CRY2 GIPR HBEGF KCNN4 SCARB1 SLC23A2

Column: mmc11.xlsx-Asthma-Unnamed_1
Genes (33): CD28 CD70 CD79B CDC25C CDK2 DPP4 DUSP1 EGR1 FURIN GPR18 GPR183 HBEGF HSPD1 IDE IL15RA IL21R IL2RB IL4R IL6 IRF1 ITPR2 LYN MDM4 NEK6 NFKBIA P4HA1 PGD PPP2CA PTPRC SMAD3 TIPARP TLR1 TNFSF4
